Gene lists read by software from the paper's tables and supplementary files (Rummagene). Names were converted to human gene symbols, whatever the organism studied; row order is not kept.

Genes (193): SGSH, RPP14, CENPU, SBNO1, CLEC2D, TSLP, RGS18, TYMP, PLEK, LIME1, SBSPON, ATG16L1, SLC22A5, PARK7, TMEM258, IL7, IFNLR1, CCNA2, FADS2, CTLA4, B3GNT2, STEAP1B, SMARCE1, CYP24A1, SLC30A8, PDE2A, LCE3C, TEF, CCRL2, SULT1A2, UBE2L3, NKX2-3, MPHOSPH9, PLCL2, IRF8, KLRC4-KLRK1, LCE3A, RERE, PDHB, RCBTB1, CCDC88B, TNFRSF14, XCR1, NFKB1, GZMH, STAT4, GNA12, PTEN, FUT2, CYB5B, RASGRP1, ICOSLG, FKRP, FAS, SLC16A13, PUS10, IL12RB2, HCN3, STAT3, RPL10A, STX17, CLN3, PLD4, ZC2HC1A, ZGPAT, S1PR1, CCR2, CD5, GPSM1, PXK, NPIPB6, MANBA, LY9, SLC22A4, BLK, SESN3, LIF, CISD2, LSP1, KASH5, ERAP2, UBAC2, TLR1, CD44, KSR1, CCDC116, MEI1, PHF5A, DKKL1, LTF, STX4, SGF29, EIF3C, NUPR1, PEX14, SFMBT1, SP140, CTSH, PRKD2, CARD9, NTN5, TMEM87B, MACIR, FUS, BACH2, TREH, ZMIZ1, CENPW, RGS1, EIF4E, GFI1, CD83, EEF1AKMT3, SIK2, LNPEP, ITPKC, KLRC3, ICAM5, ERAP1, CYP27B1, PDGFB, GNGT2, NRAP, CD40, IRF5, ORMDL3, TFAM, DCLRE1B, TSPAN32, AHI1, LTBR, SCAMP3, CARD14, SUOX, METTL1, AFF3, ETS2, CD226, ARAP1, FCRL3, RNASET2, FADS1, TNPO3, USP38, PFKL, ZBTB10, TNFRSF1A, UBASH3A, PGM1, NPIPB8, TBKBP1, CALM3, RUNX3, CIMAP1B, PTGIR, RPL3, SYNGR1, PPP5C, ZNF276, IL7R, PITPNM2, BBC3, PIM3, TNFAIP3, PTGER4, CDK2AP1, ITGAM, CASP7, PYCARD, HSD3B7, RMI2, MMEL1, IL27, PADI4, STX1B, PMM1, ITGAL, GSDMB, ZFP36L1, APEH, CD244, THADA, PLCL1, ELMO1, CD6, DOK6, GNG8, GATA3, ACO2, ACTRT3, KLRC1, PGD, JAZF1
Column: 41467_2022_34461_MOESM10_ESM.xlsx-Supplementary_Data_7-eQTL_affected_gene
Caption: the same non-coding VEP categories as the rest of the candidate SNPs (Supplementary Fig. **7**)  Supplementary Data 7

Genes (283): AFF1, CD247, BLK, ITLN1, SLC22A5, NFATC2, TIMMDC1, TNFSF15, PEX14, SPIB, IFI30, CBLB, CD80, SFMBT1, STX17, MPV17L2, IL23R, BLTP1, IKZF4, IFIH1, ITGAL, IKZF3, LPP, ARID5B, CENPU, SLAMF7, KSR1, RGS14, SPATA2, NR5A2, DYRK3, CDH3, IL7R, ZGPAT, SLC1A2, ETS1, CD226, GNA12, ZC2HC1A, UBC, RIGI, IL2RA, RASGRP1, INAVA, ERAP2, CCNY, EPS15L1, LSP1, SBSPON, BSN, MMP24, CCDC88B, RPS6KB1, RTEL1, EDEM2, LACC1, RPL3, PTPRK, PTGIR, TNFRSF11B, EXOC3L4, ZPBP2, PCIF1, CXCR2, TICAM1, SIRPG, GFI1, CLK2, GLIS3, PITPNM2, SIK2, EVI5, PRXL2B, FUT2, CTSH, LMO7, STAT2, SLAIN2, IL33R, NPIPB7, DKKL1, PARK7, SBNO2, TNFRSF9, JAZF1, ITGAX, UBASH3A, WDFY4, CASP7, RCBTB1, MERTK, MED30, GPR19, TYMP, ANXA3, CLEC16A, STAT3, PADI4, PUS10, SLC22A23, MACIR, PLD4, PXK, HIP1, TNIP1, PIK3R2, RAC2, BACH2, LRRC34, SYNGR1, AVIL, FCGR2A, KLRC4-KLRK1, PLCL2, GLB1, TSHR, IL12RB2, CCR3, CARD14, TBKBP1, ATG16L1, IFNLR1, COQ8B, SCAMP3, GSDMB, FAM167A, TSFM, ARFRP1, MANBA, COG6, PDE2A, CYP24A1, PGM1, SAE1, CD58, GAB1, RNF114, TTC6, TYK2, TNFAIP3, TYR, MALT1, KIF21B, RNLS, EFR3B, GPSM1, CLN3, PRKG1, ADAD1, FADS2, PLCL1, IL2, ERBB3, KCNH7, ACTMAP, PTPN22, PRKD2, TMEM258, GPR35, TTL, SMAD3, GPR137, UBE2L3, NOS2, RMI2, ZC3H7B, RUNX1, RERE, NAB1, ZFP36L1, ITPKC, C1QTNF6, SOX5, MYRF, ARHGAP31, SNAPC4, ZMIZ1, FADS1, FCRL3, EEF1AKMT3, TG, EIF4E, IL21R, QTRT1, CD40, NXPE1, EFCAB13, GZMB, DNLZ, SP140, TNPO3, TECRL, DAP, MAML2, ATXN2, RSPO3, IRF4, HERC2, TNFRSF1A, CXCR5, CD69, SLC9A8, PPP5C, SH2B3, CDKAL1, STX1B, RAD51B, LNPEP, IRF5, TAGAP, SLC30A8, MMEL1, IL6R, BATF, IL18RAP, PRKCH, ANTXR2, ELMO1, ORMDL3, FANCA, GPR65, CRB1, FAS, PLEK, DNAH2, HORMAD2, STAT4, CD86, SLC39A11, POLI, RPS6KA4, METTL1, DNMT3A, PRR5L, TNFSF14, ZC3H12C, CCR2, IL2RB, NFIA, UBAC2, ITGAM, THADA, HDAC7, SLC9A4, RASGRP3, SLC2A4RG, SLC15A4, ERAP1, MYNN, ZNF652, LIME1, CEP43, REL, IL13, NCAPH2, APOBR, BLTP3A, SKAP2, CARD9, KASH5, GALC, THEMIS, BANK1, IL10, PTPN2, FRMD4B, ZNF335, NFKB1, NOTCH2, DNASE1L3, PER3, NAA25, KIF1B, ANKRD55, APEH, AHI1, IL17REL, STX4, CCL2, DENND1B, LTBR, RORA, AFF3
Column: 41467_2022_34461_MOESM10_ESM.xlsx-Supplementary_Data_7-Nearest_gene_to_SNP_reported_in_Farh_et_al_2015
Caption: the same non-coding VEP categories as the rest of the candidate SNPs (Supplementary Fig. **7**)  Supplementary Data 7

Paper: PMC9674589
